Paper: PMC6467788
Source: Rummagene, which extracts columns of genes from supplementary tables. Genes are given as human symbols even where the study used another organism, and not in the table's order.

Column: v1.xml-Table_1-Gene
Genes (11): SH3GL2, VAMP8, RABGEF1, HSPA1B, CLTCL1, PLEKHM1, VAMP4, ITSN1, GAK, VPS39, ARL8B
